Paper: PMC10637918
Gene lists read by software from the paper's tables and supplementary files (Rummagene). Names were converted to human gene symbols, whatever the organism studied; row order is not kept.

Column: mmc10.xlsx-Sheet_1-Table_S3_29_DE-ARGs_by_overlapping_DEGs_in_IS_and_502_ARGs
Caption: Multimedia component 10
Genes (386): BCAS4 TLR2 FKBP5 CREG1 FNBP4 MYH9 EVL BPI PLSCR1 PGD RABGEF1 PLEK2 PCDHB9 HBQ1 RGS2 SLC2A14 LIME1 KLHL2 SUSD3 CD96 PKN2 IL32 JAZF1 RGS18 ZNF337 TNS1 FOLR3 BAZ2B CLIC4 PDK4 IRAK3 CAVIN2 H2AC6 FCMR LRRN3 SPATA20 FCGR1A ZNF514 NCR3 RFX2 GADD45A PAQR8 KLF4 SLC6A8 TENT5C GPR18 MBOAT2 IQGAP1 PCSK7 ENTR1 PTGDR MTMR6 CD8A FFAR2 CEACAM8 LRP10 LSM4 TRIB1 PSG9 TCN1 ID3 TNFRSF17 TGM3 ZNF671 CEACAM1 IER2 CA2 H2AC18 DUSP1 TMEM107 SIPA1L2 ITM2C FOSB LAX1 TRIM58 TREM1 PLEKHA1 CTSS ECHDC2 TXK CD79B ATP11B ADM YY1 LRRK2 SNRPF CTBS LRG1 CORO1C TSPAN9 THBS1 TP53INP2 PANX2 ETS2 C3AR1 CD79A FCGR3B MINDY1 ITPR3 APRT SRPRB GLRX5 LSM7 CD2 IL18RAP ADGRE3 MPP1 PELI1 SSH2 ITGB5 SAMSN1 NDUFA12 IFIT3 MARCKS SLC22A15 MSN NRGN IGF2R MFGE8 SIRPB2 CD58 SEMA3E HSDL2 CXCL16 PMAIP1 SKAP2 PTGER4 ANTXR2 C5AR1 TIMM22 PDZD8 LSM2 MANSC1 MTPN E2F5 MGAM LEF1 PROS1 RAB31 CEBPD AQP10 SLC22A4 LAIR2 DEGS1 HK2 CCR7 CD247 MCL1 EXOSC7 HLA-DOB IGF2BP2 CA4 CYBRD1 HBD SDCBP ORM1 H2BC12 LTF NDEL1 BANF1 MEGF9 CA1 MAFB F5 BASP1 TMEM91 PGLYRP1 PLEKHF1 PICALM PAXX RRAGD MAL LBH PLXDC2 NT5C2 NELL2 ZFP3 CLEC4E ANKRD33 MEFV SIGLEC5 HIGD2A APOBEC3A FGL2 ITPK1 ECHDC3 HECW2 PPP3R1 FECH ALPL KCNJ15 TNFRSF4 RBP7 SLPI ZFP36L1 SIRPB1 PYGL IL18R1 TRIB2 HLA-DQB1 ABCA1 PPP4R1 DPYD ABHD5 SERINC1 CRISPLD2 ANPEP EIF2AK1 LONRF1 PACSIN2 OLFM4 IFIH1 VNN2 STK3 MMP8 IFIT2 OSM TLE5 GPX7 VWF STX11 PCNX1 SAP30 NFIL3 BIN1 LCN2 NKTR DPYSL5 SH2D1B TSPAN5 ARG1 TNFSF10 BNIP3L CLEC4D BACC1 DCP2 MYADM ZFP36 CTDSPL PADI4 CRIP2 CTSZ NKG7 LY96 MCEMP1 AXIN2 CEACAM6 NR4A2 CLC VNN1 MKRN1 DTWD2 F13A1 PABPC1 SLC4A1 VPREB3 DEFA4 GPR84 SH3BGRL2 MPO GZMM NDST1 SSTR2 PTPRCAP CAMK1G ZNF439 LRRFIP1 CPD CD7 PPP1R15B SLC38A2 SLC25A37 LAMP2 MFSD1 MMD MT1X ITGAM FBLN5 B3GNT5 SIAH2 GPR160 GNLY SLC31A2 CKAP4 ICOS LHFPL2 CYP1B1 TLN1 XK ACSL1 TMOD1 HOXB2 GNG11 JUNB VIM YPEL5 MMP9 SNX10 PROK2 ITK TNFRSF25 PPBP AKR1C3 ELOVL5 ITGA2B EMG1 HEMGN IER3 PF4V1 DAAM2 PFKFB3 MLLT6 BCL6 RNF10 HBE1 AZU1 ZNF548 TLR8 S100P ALOX12 LILRA3 GYPC PASK GCA ABLIM3 AIP ANXA3 CD6 ACTN1 BTLA ARHGAP21 OGFRL1 TPST1 TMEM88 NAXE IL1R2 OLR1 CD19 TOMM22 SLC11A1 CTSG LGALS2 ICAM2 EOMES ADGRG3 MS4A3 ADA ANKRD22 GABARAPL1 TAOK1 DNAJA3 H2BC21 CTNNAL1 HBM B4GALT5 ROPN1L CHSY1 HAL KCNJ2 CD3D LILRB2 CD3E HP TIPARP EIF2AK2 H4C8 S100A12 PPP1R15A FCGR2A SRPK1 G0S2 AQP9 DOCK8 CAMP CD163 DENND11 SLC2A3 GZMK NOSIP NFKBIZ DYSF PRMT6 BEX1 PIP4P2 POLR2A FLT3LG

Column: mmc10.xlsx-Sheet_1-Unnamed_1
Caption: Multimedia component 10
Genes (471): CCL20 FOXO3 PLAU TOP1 CLU CAMKK2 CCL19 GRIA2 PDGFRA SIN3A FEN1 PRDX1 XPA EEF1E1 GHR BSCL2 CISD2 ATG5 CETP DDIT3 BCL2L1 AKT2 TNFRSF1A ADCY4 AXL AGPAT2 BMP6 HDAC3 GH1 POU1F1 PPARA SDHC PRKCB UCHL1 GCLC HOXB7 PTK2 ERCC1 STK11 C1QA IFNB1 XIAP ERCC3 HTRA2 CTF1 ERCC6 TNFRSF11B PMCH EIF4E1B HK3 POLA1 TRAF3 STUB1 NGFR ADCY6 ADCY7 TOPORS SIRT1 CCL3 PIK3R1 KL PTK2B IGFBP1 IL1R1 AKT1S1 PEX5 CTNNB1 SIRT2 NRG1 ELN PTEN PRKAG2 CACNA1A TCF3 PLCG2 PTPN11 PPP1CA TRPV1 ARHGAP1 YWHAZ CDK7 HMGB1 MMP12 EIF4E ESR1 RELB PAPPA ATF6B IKBKB GCLM SST PECAM1 STAT5A GSS FGFR1 SUN1 TRIM25 HELLS MVK HOXC4 PCK1 KRAS NFKB1 RPS6KA5 PROP1 ENO2 PRKACG PRKACB CDKN2A SIRT7 HESX1 APOC3 PLCG1 EFEMP1 FOXO4 ADH5 CDC42 GAPDH WNT2 SYK PDGFB ADIPOR2 HBP1 TFDP1 UBB CALR JAK2 BCL2 GHRHR TP73 BMP2 KCNAB3 MDM2 ATF4 ATG101 CREB3 HTT IGF1R STAT5B CREB3L2 INS CYCS ALDH9A1 ABL1 RACK1 HSPA1B MMP3 TNFRSF1B MED1 JUND TP53BP1 XRCC5 HRAS MAP3K14 TOP2A CARD10 NFE2L1 MTOR BRCA2 PRKAB1 EPOR CSF2RB PPM1D TP53 EIF5A2 PIK3CD TAF1 MMP13 RAD52 IGF1 CDKN1A FBP1 EMD APOE BIRC3 TRAP1 SNCG PRKAA1 TERT ATP5PO RAE1 MAPK9 EEF2 AARS1 TMEM67 CFLAR SUMO1 RGN TIRAP RICTOR IL2RG PTGES CHEK2 TNFRSF11A FGF23 PRKAB2 EDARADD TRPS1 XRCC6 FOXM1 ERBB2 BUB3 LRP2 BUB1B ADCY5 TXN GDF15 SIRT3 HSP90AA1 MYD88 PYCR1 COQ7 PSAT1 FADS1 ARID5A PPARGC1A CCN2 MYLK PIK3CB MAPK14 UCP3 DLL3 PML PCMT1 SLC13A1 CXCL12 GSK3B VEGFC AREG PDGFRB TRAF2 BTK MT-CO1 PON1 CAT FGFR3 FOXO1 EGF ERCC2 SSTR3 CXCL8 RIGI AR RPS6KB2 FAS BRCA1 EHMT1 SOCS2 IKBKG GSK3A IRS4 TRAF1 TERF2 TBP SP1 MMP10 EIF4EBP1 PIGF IL2 MAX BAX TNF CCL7 RHEB LMNA RB1CC1 ATF2 CREB3L1 CBX7 NR3C1 GPX4 HGF H2AX FLT1 HIC1 AKT3 PPARG CDK1 GRN POLB DGAT1 CCL21 MMP7 FOXL2 DCTN1 PIK3R3 GSTA4 ERCC5 NCOR2 BMAL1 MAPK3 TAB2 AKT1 TGFB1 EP300 PIDD1 SESN1 TOP3B FGF21 CXCL6 ADH1B NBN MYC MMP2 CD14 VEGFA ZMPSTE24 MXI1 CNR1 NCOR1 NOG CCL1 TRADD MSRA IL1A A2M CREB1 BAK1 AIFM1 IGF2 GSTP1 NUDT1 ATR ZAP70 TNFRSF13C LEPR IRS1 PIAS4 MAPT ADCY2 NFKB2 POLD1 PSEN1 MMP1 TNFSF14 TICAM1 IL15 GSR ADCY9 PRKACA CD40LG RPTOR TP63 HSPA9 BMI1 TOP2B HDAC2 ITGA2 ENO1 APP APTX RPS6KB1 MAPK8 CEBPA PIK3R2 MLH1 FGF7 ADCY1 S100B PRKAG1 TRAF6 ULK1 MMP14 UCP1 CCL13 CREB3L3 SHC1 HDAC1 PCNA RPA1 RB1 CCNA2 TFAP2A TIMP1 AGTR1 IL6 PRKAA2 INSR CHCHD2 SIRT6 RECQL4 CREBBP HSF1 MAP3K5 TNFSF11 GHRH MAP3K7 PRKAG3 VCP CAMK4 EIF4E2 GTF2H2 PRKCA PRKCQ SERPINE1 HSPD1 SESN2 ADCY8 ERCC8 GPX1 CDKN2B MT1E PRKDC RFC4 CD9 EGFR UCP2 SPRTN TSC1 DBN1 SOD2 RORA CXCL2 PIK3CA IL6ST KCNA3 CSNK1E EPS8 GDF11 TIMP2 RAD51 SOD1 NRAS UBE2I RELA APPL1 IGFBP2 IL7 NGF DLAT EHMT2 TNFRSF10C GCK CCL26 PDPK1 VCAM1 APEX1 ERCC4 POLG RIPK1 ADCY3 RET ADIPOQ GRB2 PRKCD TPP2 CEBPB MIF ATM NFKBIA E2F1 TAB1 CREB3L4 PARP1 TSC2 IGFBP3 PIN1 BLM EEF1A1 BDNF TERF1 STAT3 CLOCK PTPN1 CREB5 CCL4 NFE2L2 ATG13 SQSTM1 WRN HSPA8

Column: mmc10.xlsx-Sheet_1-Unnamed_2
Caption: Multimedia component 10
Genes (29): HSPA1A TNFSF13B HIF1A TNFAIP3 ALDH2 CXCL1 JUN SESN3 TLR4 PLAUR SERPINB2 HMGB2 IL1B BCL2A1 BIRC2 LEP IRS2 MXD1 FOS EGR1 IL7R LMNB1 PTGS2 IL2RB ADIPOR1 BCL10 NLRP3 CXCL5 CD55

Column: mmc11.xlsx-overlap-Table_S4_Results_from_four_machine_learning_algorithms
Caption: Multimedia component 11
Genes (19): FOS TLR4 JUN IL7R CD55 ADIPOR1 BIRC2 EGR1 PLAUR LEP ALDH2 MXD1 TNFSF13B SERPINB2 BCL2A1 IL2RB NLRP3 HSPA1A IRS2

Column: mmc11.xlsx-overlap-Unnamed_1
Caption: Multimedia component 11
Genes (14): IL7R BCL2A1 ALDH2 LEP BIRC2 LMNB1 FOS IL2RB IL1B HSPA1A TNFSF13B NLRP3 MXD1 TLR4

Column: mmc11.xlsx-overlap-Unnamed_2
Caption: Multimedia component 11
Genes (12): CD55 IL7R FOS PLAUR IL2RB MXD1 ALDH2 TNFSF13B PTGS2 BIRC2 CXCL5 IRS2

Column: mmc11.xlsx-overlap-Unnamed_3
Caption: Multimedia component 11
Genes (12): HSPA1A BCL10 BIRC2 ADIPOR1 FOS IL2RB CD55 ALDH2 BCL2A1 EGR1 IL7R IL1B

Column: mmc11.xlsx-overlap-Unnamed_4
Caption: Multimedia component 11
Genes (5): ALDH2 FOS BIRC2 IL2RB IL7R

Column: mmc9.xlsx-Sheet1-Table_S2_502_aging-related_genes
Caption: Multimedia component 9
Genes (500): HESX1 PRKAA2 CREB3 GCLM HOXC4 MMP13 DBN1 ADCY7 RICTOR BMP6 EEF1E1 PRKAB1 MAP3K5 EDARADD LMNA SIN3A IRS1 GCLC GHRHR GRB2 ESR1 NFE2L2 BCL2L1 CREB1 CD55 IL2RG XRCC5 AKT2 INSR CSNK1E PMCH MMP3 SERPINB2 CYCS AARS1 TRIM25 GRN CREB3L4 ERCC6 AKT1S1 SOD1 DCTN1 CCL26 TNF PSAT1 SESN3 EIF4E CCL20 TFAP2A PTGES BCL2 TMEM67 RECQL4 TSC1 NUDT1 BRCA2 CHCHD2 CDKN2A ENO2 PECAM1 FBP1 MT1E RELA SERPINE1 PIK3CA CCL4 FOXM1 PCNA BAK1 FOXO1 ADCY9 UBB BLM POLD1 CREB3L1 IL7 SUMO1 IL15 ERCC5 ERBB2 HSPA1B GTF2H2 EMD TRAP1 MYLK PDGFB NFKB1 FGF7 MYC ERCC3 PPARA ADCY5 TLR4 BTK PTEN EEF2 ARHGAP1 COQ7 PDGFRA RACK1 TIRAP AGPAT2 CBX7 NRAS JUN TBP SYK UCP2 HELLS TOP2B CDKN1A MAP3K7 EHMT1 TOPORS SHC1 CEBPA CDC42 IGFBP3 LEPR CD40LG EIF4EBP1 IKBKB TIMP1 PLCG1 ADCY1 SIRT6 PRKACG TAB1 CARD10 PON1 CHEK2 STK11 DGAT1 RHEB EFEMP1 HDAC3 IL7R ARID5A ELN NBN MAPK8 PRKAA1 MSRA PIDD1 IRS4 PRKAG1 NCOR2 HTT EPS8 CFLAR CETP FGFR3 FLT1 HSPD1 PRKAB2 IL1B MMP1 APTX PSEN1 TNFAIP3 SSTR3 UCP1 SPRTN TAF1 RPA1 ALDH9A1 IL2RB GCK CEBPB NCOR1 AGTR1 KL MLH1 IGF1 TNFRSF1B IL2 PML APP TOP2A RAD52 PPP1CA PIAS4 TP73 IRS2 GHR TP63 GDF11 IL1A HOXB7 YWHAZ VCAM1 NFKBIA PLAU SIRT2 ADCY6 EIF5A2 GSTA4 NRG1 CALR GSTP1 ATF6B CAT CCL13 TRPV1 CD14 AREG MXD1 MDM2 UCHL1 GPX1 LMNB1 CLOCK KRAS APOE KCNA3 CCN2 BMAL1 SOD2 CCL7 ATM MT-CO1 ZMPSTE24 RPS6KB2 BIRC2 GPX4 CREB3L3 PTPN1 PTGS2 TNFRSF10C JAK2 RAE1 APPL1 CXCL2 CXCL8 SLC13A1 WNT2 ADCY2 SDHC FOS VEGFA HRAS TSC2 RGN EGF FGF23 ATR SIRT1 PRKCQ RB1 E2F1 AKT1 SIRT3 ITGA2 TNFSF13B BCL10 IGF1R IFNB1 PTK2 BUB3 ZAP70 RPTOR JUND SESN2 POU1F1 ABL1 BMI1 UBE2I SQSTM1 TP53BP1 TRAF3 CCL21 ERCC2 PIGF PARP1 CISD2 IL6 MMP7 NLRP3 BCL2A1 ATG13 IGFBP2 TRAF6 GSK3B ADIPOR1 PLAUR CXCL1 RIPK1 HGF HSPA1A TRAF1 HIF1A MAPT A2M SESN1 LRP2 ATF2 TERF2 NGFR VEGFC MAPK14 PRKDC CCL19 APEX1 BAX MYD88 CAMKK2 NGF MMP10 PAPPA CSF2RB TRPS1 TERT GSK3A CLU HDAC2 HIC1 HTRA2 IGFBP1 VCP TRADD PYCR1 CDKN2B PRKCB TNFRSF11A XPA ATF4 MTOR ADH1B TPP2 PTPN11 DDIT3 IGF2 BSCL2 TCF3 SP1 CCL3 RIGI GAPDH PIK3R1 PCK1 CCNA2 ADH5 GSS PRKACA MAPK9 PDGFRB EIF4E2 MAP3K14 PRDX1 GHRH PRKCA SIRT7 TERF1 ADIPOR2 INS POLA1 S100B TIMP2 PIK3R3 TAB2 MAX TFDP1 FOXO3 CXCL5 FADS1 RFC4 KCNAB3 PPARG HK3 ADCY8 MED1 TNFRSF13C PRKACB CCL1 HDAC1 HSP90AA1 CXCL6 IL6ST ATP5PO BUB1B EEF1A1 ALDH2 MAPK3 HSPA8 SNCG NR3C1 HSF1 ERCC4 EP300 AIFM1 RB1CC1 STAT3 TXN RPS6KB1 TNFRSF11B RORA EIF4E1B HSPA9 XRCC6 PROP1 PIK3R2 TNFSF14 AR MVK CACNA1A FOXL2 GH1 PIK3CB ATG101 PEX5 PLCG2 ADCY3 PPM1D FOXO4 BRCA1 C1QA SUN1 CREB3L2 MIF TNFSF11 UCP3 ULK1 XIAP LEP PPARGC1A DLAT DLL3 EGFR CDK1 TRAF2 EGR1 ERCC1 TICAM1 PDPK1 PRKAG2 ATG5 CTF1 SST TNFRSF1A IKBKG CREB5 RPS6KA5 PTK2B AXL CREBBP NFE2L1 MMP14 RELB AKT3 CDK7 PRKCD GDF15 HMGB1 WRN BIRC3 POLB HMGB2 BMP2 NFKB2 EHMT2 MMP2 MMP12 CD9 TOP3B ERCC8 APOC3 H2AX ENO1 TOP1 PCMT1 NOG IL1R1 TP53 FEN1 CNR1 GSR SOCS2 CTNNB1 PIK3CD STUB1 TGFB1 MXI1 BDNF PIN1 CAMK4 STAT5A EPOR RAD51 RET PRKAG3 ADIPOQ GRIA2 ADCY4 FGF21 FAS HBP1 FGFR1 CXCL12 STAT5B POLG
